Paper: PMC9297641 (part 78 of 92)
Source: Rummagene, which extracts columns of genes from supplementary tables. Genes are given as human symbols even where the study used another organism, and not in the table's order.

Column: 12920_2022_1306_MOESM3_ESM.xlsx-GO_gene_sets_used_in_the_GSEA-Unnamed_273
Caption: Additional file 3. GO and KEGG gene sets used in the GSEA
Genes (364): RGS2, NSUN3, TNNT1, BMP1, HIRA, SV2A, PTPN14, TRERF1, PRPS2, FZD2, PPM1A, NDUFS1, USP6, SDC3, ZNF541, ARFGEF2, CCL5, TMEM63A, BCS1L, ALDH5A1, SERPINB7, PTX3, UBE2A, GCLC, RNASEH2A, GBE1, TRIM21, WTAP, GALNS, MPL, PTK2, COL1A2, TCP11L1, RYR3, MRPL47, CCDC28B, FGFR3, ATXN1, TSPAN6, SEMA3F, FOXH1, KIF23, TRAK2, TBX3, GHRL, IGF1, GATAD2B, TPI1, SF3B1, LRBA, PHYH, CD4, PIGL, SOS1, TFG, SNX4, C5AR1, ANKRD27, NDUFA10, CXCR4, HERC1, PRDX2, TRIM26, BMP7, SPAG16, GPR137, DDX41, PTGER4, TAF15, USP27X, GLI3, DNAJB13, RPH3AL, JMJD1C, CCL21, AHR, ADNP, MFN2, TMEM59, GMFG, VPS18, SDCBP, EPB41L4B, RPS6, UBAP2, GNAS, FZD5, RPS7, SH3GL3, CHST2, TMEM126A, ADIPOQ, REST, SLC22A13, TXK, GOPC, PCBP4, PSPH, PTGER3, MAP2K7, CLTCL1, MST1, PRKAA1, PELO, SLC6A13, ABCG1, PRKG1, ABLIM1, SPTBN4, NIPBL, TWIST1, CDKN1C, GNPAT, ABCD3, MRAS, TAOK2, MCPH1, MAGEL2, ACVR2A, IQSEC2, TNKS, PIK3R5, OXSR1, BBS2, PUM1, IFT57, SH3BP2, TGFB1, NLGN2, NRL, AFF4, SDHD, SPN, BCL6, MID2, ADAM19, PGM3, SLC9A1, OVOL2, DGUOK, CUL3, RGS4, TGIF2, NDUFB3, MYOT, TGFBR2, TRPC6, MEF2C, NLRP3, GPR55, IFNGR1, RPS3, MYOZ1, WT1, RIOK2, MTM1, SFRP1, ABCC10, TCF7L2, MARK4, IDH3B, MUC16, WDR46, PCDHB14, CYP17A1, PDK4, PSD2, VCL, IDUA, RAB11FIP1, LIN7C, GBA1, SEH1L, WASL, NPC1, FZD1, CD40LG, SDC1, ASH2L, RAD51C, RAC1, POLD4, CARD11, SEC24C, MEGF10, PRDX1, UCN, CAV2, NTN1, ARL13B, TTLL4, CTDP1, SULT1A2, MYOCD, SRGAP3, CPNE6, CHRNA7, PPP1R11, PHF5A, ZDHHC7, ANTXR1, TMEM38A, DUSP6, MSH2, DAZ3, RPL3, SOCS5, RORC, RASSF2, RNF185, PKD2L1, SLC22A5, TTC8, YY1AP1, CNP, BCL11A, RAF1, COL2A1, CDH1, TK2, CACNA2D4, NUAK2, PRPF4, CPNE3, PSMB10, SEMA3G, ABCC2, SMARCE1, CD34, WWOX, NXN, VPS11, TNFAIP1, PHLDA2, RPGRIP1, AUTS2, DVL1, CCL19, TSSK6, GPC3, MTMR6, PNKP, CASK, NDUFA7, SPTA1, SNX3, RPS14, SETDB1, CACNA2D2, CYP26B1, PTEN, RIOK3, RFT1, CD19, ADRB3, SLC26A2, WAS, ZFP36L1, SYNJ1, KY, NCAPG2, ITM2B, BGN, FKBP14, SHH, SRC, PFKFB2, BRCA2, ANKRD11, WDR77, PSMB6, CPT2, BCOR, TPM4, SFRP2, SMPD1, WNT7A, CCPG1, PRKACG, ZP3, NPEPPS, MID1IP1, UCP3, IKBKG, PDE8B, AVPR1A, SQSTM1, SERPINB6, PSMD1, KCNAB2, FASLG, OTX2, DENND1C, PSMC2, SRCAP, YWHAE, GALNT2, PURA, HIBCH, TCF20, SLC25A4, PCGF5, USH2A, RBBP4, COPB2, A4GALT, FXR1, LRP5, PIK3R1, RYR2, OCRL, NHERF1, EIF2AK2, CAV1, YY1, NRP1, G6PC3, SEMA4C, RFC1, RREB1, STXBP1, CCND1, STX1A, SYK, WNT9A, ATG5, SRF, TBX22, SNX6, TRAPPC6A, PYGM, PARK7, SYP, VPS26A, MYH3, PLEKHG2, KRT20, MC1R, THTPA, CCNA2, SESN2, SUCNR1, GPC4, EVL, AP3B2, GGPS1, SPTB, BMP6, KLHL12, CABP4, BGLAP, ACTG2, COG6, MAP2K5, PPARG, BOK, PAX1, CFB, MAPK4, RGS10, BRCA1, VCAM1, ZNF16, RNF14

Column: 12920_2022_1306_MOESM3_ESM.xlsx-GO_gene_sets_used_in_the_GSEA-Unnamed_274
Caption: Additional file 3. GO and KEGG gene sets used in the GSEA
Genes (350): MRC2, PTPRJ, ARX, RCN3, PEX1, KIF14, CCL7, POLR1C, CTNNBIP1, TRPV4, CACNA2D4, QDPR, ZNF207, TRAF3IP2, SNX14, TERT, RBM4B, EP300, FCHSD1, SH2D1A, TPR, LRRC2, LIMA1, TNFSF15, FANCE, WNT10B, CDC73, MEF2C, HSP90B1, DENND2D, TLR4, XPO5, TMSB4X, SETD3, SACS, CCL23, MRPL16, FUNDC2, VEGFA, ACTB, RGS3, PFKFB3, CALCA, CD151, ZDHHC9, POMGNT1, CD36, RABGAP1L, TNFSF13, RAB1A, TNNT2, ACSL5, STK11, RAC2, LAMA2, SCNN1B, DOCK7, POM121, SHROOM4, VCL, TEAD2, TGFB1I1, PURA, SCN1B, CD44, IFNGR1, PHGDH, GAS2L2, DDX18, ADIPOQ, ZFP36L1, UCP1, PEX7, NDUFA8, SEMA3G, PICK1, SRC, ERCC3, TRAPPC4, PEX12, ALPL, CAPN1, GSTO1, RFC2, KCNN3, MAP3K7, CAMK2G, B2M, RELA, LAPTM5, WWC3, PPM1F, HOOK3, SUV39H2, TFAP2A, SUCLA2, NTN1, PPP1R9B, TREX1, TWIST1, RTN4R, SFRP2, OR11H12, RET, USP9Y, SEMA4A, CPNE1, MTMR4, BRCA2, ZC3H10, CRIPT, PECAM1, RSPO2, PTN, FOXE3, SATB2, ZFP36L2, PRKACA, PPP2CA, MAP2K6, FKBP14, MED12, TCF7L2, RFWD3, FARSB, EIF4G1, DYRK1A, IKBKG, NRXN2, GATA5, DHDDS, TTYH2, NUP88, INPP5E, WRN, PLA2G4A, RPL22, CREBBP, HGS, HELB, RGMA, CD84, BBS2, ARHGAP10, CDKN2C, DYNC2H1, IVD, SMARCD3, LMOD3, PLCG1, CAV3, LDB3, STAT1, ANKH, CD47, CCS, TRPM2, USP15, SOX4, KLHL7, TEK, RLBP1, TDRD3, PKN1, CRLF1, MERTK, OR51T1, NR2E1, KCNAB2, LRP8, TRIM8, DNMT3A, FBXW4, PENK, ZNF24, EFTUD2, TPP1, PRPSAP1, RIMS2, PPP2R5C, KCTD7, ZFYVE16, EXOSC9, NDUFS1, ARHGAP22, ECEL1, EIF2AK3, SLC11A1, ATRX, TESK1, STAG2, DUSP21, PSMC3, FADS2, BACH2, MFN2, SULT1A1, GALK1, AIP, AIM2, FBN1, HDAC4, RILP, SCO1, RPL27, PPID, YTHDF1, COL17A1, WNT7B, PCDHB13, C8G, TRIP11, DAZ2, RPL4, SCAMP1, ADAMTS1, RCN1, VANGL2, SHANK3, PDE6B, RNF14, SOX10, ENTPD5, RAB3A, DMRTA2, KREMEN1, BECN1, MAP2K3, NANS, SPTAN1, PSMD2, IL1RAPL1, ROCK1, RB1, BRIP1, GFRA4, SNCA, RAB40C, ATP6V0C, SON, FAT4, PSMD1, CDH22, CHRM3, CTR9, TLK2, ITM2A, PRKCD, BBS12, TINF2, SNX16, USF1, DOT1L, FOXH1, ZP3, PTGFR, SLC7A1, RPGR, TNFSF14, BCL11B, FAM111A, ARHGEF7, PLAA, RPL26, HTR2A, ACVR1B, CBL, RPS29, HAVCR2, USP2, DDR1, ACTN2, UBE2V2, ACVR1, TBP, PTPN11, NLGN2, CUL2, EPHB4, NEK1, SYNJ2BP, VPS11, BARD1, PSMB7, MLX, KEAP1, NXN, CDC42, WARS2, RERE, IER3IP1, PLOD1, ERCC4, IFIH1, COL4A1, CCL21, APCDD1, CASP9, VAMP2, SCN9A, NOG, DNAJC5, NKAP, RPS6KB1, MYH7, PCDH19, MAF, CEP57, RPH3AL, GCLC, MEGF10, NDEL1, RTN4, ZMPSTE24, PPP3CA, PSMB8, CSPP1, SYNJ2, TNFSF10, YWHAG, TIMELESS, SLC25A3, CHRNA10, PTPN9, NMNAT1, VPS16, SOS2, ACSM3, LRTM1, RSPRY1, PMM2, MS4A1, CD83, NRL, TESC, COL11A1, SRI, WIPI1, KIF27, STEAP3, LIPA, RAF1, AQP10, POLR3B, SPRY4, GATA4, UMPS, PTPN1, BMP2, MCOLN3

Column: 12920_2022_1306_MOESM3_ESM.xlsx-GO_gene_sets_used_in_the_GSEA-Unnamed_275
Caption: Additional file 3. GO and KEGG gene sets used in the GSEA
Genes (362): FSCN1, SCARB1, PLAU, RFC2, ANTXR2, CRADD, RANBP2, CAPN1, ROCK1, ALMS1, MST1, POPDC2, CUL1, PDGFC, PDGFRA, MCOLN1, CBS, NT5M, CALD1, AP3B1, PARP6, CD74, CDK5, TMEM63A, TNIP2, PEX7, PHLDB2, RPS7, SLC12A2, RAB5A, NCOA1, PTEN, CUL4B, STAT3, KISS1, TSEN34, QKI, RING1, MKKS, IL21, DENND1A, PRPSAP2, MAP2K7, SLC25A14, VPS4B, GP6, LEPR, XPNPEP3, SLC25A27, CD36, SFTPC, PSAT1, SYNE2, UBA52, DZIP3, USP10, RRAS2, TCOF1, KRT16, CAMK2B, CAV1, SULT1A3, BTK, TFDP1, RPS6, TWSG1, PTPN9, HS2ST1, CDKL5, CANX, RDX, HDAC4, CPEB4, RAC1, RTTN, ACAD9, CD47, TNFAIP3, TNFRSF14, CHST3, STC1, RAP1A, CHRM3, SART3, CHD7, SHC3, KCNK6, MRPS14, TREM2, RPL5, MYH3, ALDH18A1, ASAH2, BCR, TM9SF4, CCL25, IL2RG, TMOD1, TNNT3, HDAC8, BOLA2, RAP2B, EXOSC10, RNF168, CASK, STAT5B, SCN3A, CYP2R1, SPTB, PALS1, CDC23, ARHGEF2, SBF1, ZC3H12A, CD59, FBXW7, NUP153, SNCA, SEMA3B, SERPINB9, BMP2, SYK, PLEKHB1, ACVR1B, SEMA7A, SS18, PTGIR, SLC17A5, CITED2, NDUFB10, EIF4G1, ADIPOQ, PFKFB4, POMGNT1, KIF3B, TALDO1, DES, ENTPD6, BAG4, GABRG2, MRPL47, MTX2, NUFIP2, BTNL2, SGPL1, ERCC6, CPT2, TTLL7, SEMA4A, AVPI1, VAMP4, PSMD2, SH3GL1, NDUFV2, TBC1D17, CLCN7, CCL8, CCND3, SNX14, PAX4, EIF2S2, PRPF38A, VPS18, MICAL2, SMO, UCP2, BCL2, SPAST, TRAK2, ACVR2A, MYH7, PSMB8, FLNB, PLXNA3, USP18, ALDH7A1, PLEKHN1, SLC4A8, CD84, TGFB3, ELOVL5, SH3BP5, KIF21A, NTN1, WNK3, CRX, PMS1, IMPG2, S100A14, TRIM68, PSMC4, PRKAR2B, CPAP, BAZ1B, EBF3, SMARCAD1, SLC44A4, TRIP6, HEG1, MERTK, KNTC1, SLC9A1, SUMO1, AK2, PSAP, ZNF33A, PPARG, CDC7, CHRNA9, SUPT3H, CA2, MPL, GMPPB, AMIGO1, PRPF31, SIM1, FGD4, KIF11, TNFSF4, SUPV3L1, CYP4V2, CD38, PROP1, SPARC, PYGL, POLE, STARD3NL, SOCS6, SCNN1G, DHDDS, RNF31, PUS7, WAS, CXCR4, RTP4, CNTNAP1, SETBP1, PCDHB9, TTR, SORBS2, CPLX1, RPS27, MAK, LMX1B, SRC, PTPN11, RCE1, DACT1, PRSS12, ANKRD27, GNA14, PIAS2, VPS33A, XPA, LRP5, CELSR1, CEP57, LAMB3, GUSB, SLC26A2, COQ2, MAN1B1, RPS17, FRMD5, TRIM8, PSMD3, NFIX, MRPL20, GOSR1, ITGB1BP1, SERPINE2, PABPN1, VEGFA, CD28, PAX1, GLRA1, BAIAP3, ZC3H8, AGA, DOCK5, TBXAS1, KATNAL1, VAMP3, SDC1, IQSEC1, TFAP2A, CACNA2D4, SOCS5, DENND4C, SMURF1, WNT10B, PRKRIP1, TPM2, SERPINF1, BIRC3, PGAP1, TFAP4, WASL, RFC3, NR1H2, CPNE3, NDUFA9, BRD2, VGF, OR2T2, PSMC1, SHH, ADAM21, ZBTB40, PPP1CA, RPL23, CHTF18, PEX16, LAS1L, CUL7, MAP2K6, TM7SF2, PRKACB, SOD1, GTF2I, PSMF1, GPR179, PRKCQ, IQGAP1, CASP10, PAK3, MRPL17, AGRN, MCOLN3, RNF20, UCN, SLC25A4, IMP4, MYOZ1, UNG, GRAMD1A, PEX14, MAP1B, DNAH1, ABLIM2, TEAD1, CCL3, LSS, PIGV, PRKCD, PHGDH, SLC12A6, PPP1R3B, NAGLU, ELOVL1, PKLR, PTPRO, BTG2, GBA1, TBC1D24, TNFAIP1, SRP54, IER3IP1, USP7, KLHL3, CCL19, RGS4

Column: 12920_2022_1306_MOESM3_ESM.xlsx-GO_gene_sets_used_in_the_GSEA-Unnamed_276
Caption: Additional file 3. GO and KEGG gene sets used in the GSEA
Genes (347): CD28, ACTN4, GRTP1, PTAFR, CCL2, METRN, MRPS14, NXN, KCNN3, CEP55, DDX6, GMFG, LSM10, RASA1, NPHS2, TWSG1, SDHA, RAB3D, UBE3C, TNFAIP3, RAB11FIP3, HERPUD1, RDH12, SORL1, LIPT1, SON, SDCBP, TULP3, ASH1L, MEGF8, CARF, RARA, TEC, UBE3B, DMRTB1, NOL3, CD38, VCP, GPR107, LRRK1, TPM1, CDH15, BAZ1B, ARHGEF10, RAC2, TTR, TBCD, SPRY4, SETD1A, RAF1, PLXNA1, SNRPN, JAM2, DOCK5, PCDHB2, FGF23, ANXA8, DPM1, KLF4, RARB, PSMF1, PTK6, POLDIP3, AHI1, SURF1, BAX, KIF13A, CALR, EDEM1, PIGM, MTX2, MTMR2, STIM1, CHD7, BTD, CCR2, RRM2B, CWF19L1, SRCAP, TRIM63, SRC, THBS1, GRPEL1, PLOD3, GLRA1, DHX30, SLC4A7, SCN4B, RPE, PRKCD, HNF4A, POLH, STX16, WNK1, ACTR10, NDUFA10, CHD4, CXCL12, HIBCH, CDK10, STAMBP, COL9A3, ADAM15, CEP57, LEFTY2, PSMB8, WDR48, PROK2, NEXN, PRPS1, PRKCA, SMARCA4, CST7, RAB11A, UCP3, WNT1, MRPS35, IL12A, RPL35A, NUMA1, PEX13, SYNJ2BP, CLIC3, BNIP3, OR4M1, LSM2, DOCK6, PICALM, PTEN, OR5K2, VPS13D, MICAL2, WNT11, STK24, GMPPB, TAT, CD4, YME1L1, SAMD9L, ZNF76, PLAUR, SPHK2, PLCB4, PRKACG, ARID2, SYK, PPM1D, DOK4, RTN4, ULK1, SNX17, SRI, VDAC1, DPEP2, CDH1, SNIP1, CLIP1, IVNS1ABP, ABHD6, PPP2CA, PRKCG, ARMC2, SMO, ROBO3, SCO2, BRCA2, CDC42, KIF14, BCL11B, RIPK2, GCM1, AFF4, RGS10, MRPS18A, CD36, DHX35, PRKACB, TIMM8A, TMPO, PSMD3, PTPN11, FANCD2, CDC42BPA, SOCS5, SUCLG1, CD80, RFC4, SMAD6, BAIAP2L2, CDK5RAP2, PSMD4, DYNLT1, DYRK1A, PF4, PFKL, RERE, RALB, PPT1, NEK1, YWHAH, BBS7, IL10, CCL19, DPM3, PRR7, CAV3, SIL1, CHRNA7, TP53, SERPINB10, CCL21, RSPO2, GTF2I, TFDP2, TNFRSF1B, CBL, CD19, TGIF1, NPR2, SPIRE2, IFT52, TWIST2, DPF1, TFR2, LOXL3, CLCN2, AZU1, SLC22A5, RFC1, USP8, MAPK8IP1, AP3B1, RPS6KB1, AP3D1, PRKCE, CD3D, CYP27A1, SMARCC2, IFT140, PSMD6, ACTG1, CPLX1, WRN, CAPN5, RPL28, XPC, ISCA1, RECK, RPL11, SNPH, HIP1R, OPCML, POP1, TMEM67, PTPN22, PGM1, RAB27A, PDE6D, MAP2K4, SEMA3B, PSAT1, TUBB3, LSS, ELOVL4, BOLA2, PPM1F, BGN, PIGO, RPL6, CAMK1D, SYT8, PIGY, NR2F2, HEG1, PEX7, CTPS2, SUPT3H, C1orf115, PANK2, HIRA, TRPV4, HCN3, MAP4K4, ATP6V0E1, RPS6KL1, PSMC2, OXCT2, MAD2L1BP, ARL3, AURKA, AVP, GSTO1, RYR1, ANG, IRS2, TUBA1A, NF1, MAP3K7, H6PD, SCARB1, CLCN4, ARHGAP25, UVRAG, PDGFRB, COL1A2, UBB, WAS, IL2RG, TNFSF18, SHQ1, LETM1, PTK2, KLC2, MTMR3, BCL6, PMS2, ALMS1, LST1, BAD, TMEM63A, S100A14, NUDT9, KIF3B, STAT5B, USP18, MARS2, HHIP, LDB2, SLC6A4, SPTBN1, BCL2A1, RRAS, CLOCK, ITCH, PTPN14, EIF2AK2, SMURF2, SERPINB11, KRIT1, UMPS, SHOX2, ATM, SLC9A2, ZFYVE26, PRKDC, PSMB9, NDRG2

Column: 12920_2022_1306_MOESM3_ESM.xlsx-GO_gene_sets_used_in_the_GSEA-Unnamed_277
Caption: Additional file 3. GO and KEGG gene sets used in the GSEA
Genes (350): ERBB3, SYNJ1, RPLP1, MYF5, TACR1, PSMB4, NR1D1, STAT5B, RLN2, RFC5, RARB, CD33, MRPS14, XRCC1, PRKACG, FLI1, CEP57, PRPS2, PCSK7, TPR, SHH, ATP6AP1, BRCA2, CDC73, RSPRY1, TSPO, LAT2, RARG, KIDINS220, BTK, STAT3, TSPAN7, NGLY1, HESX1, GNRH1, TPM2, P2RY12, PSMC5, PFKM, DOCK6, PEX11B, BICD1, ANG, OR2A42, PIGL, FOXH1, NOL3, GHRL, CPLX1, MYOT, FLNB, PSMB10, SDHB, RPS6, PIK3R5, MTA1, ALOXE3, SGCA, SPOCK2, TCL1A, BGLAP, TRAPPC4, OR13G1, STK10, ROCK2, PRDM14, WDR35, NDUFB10, TRPV6, BARX2, EPB41L1, CALM1, CYP4F12, PPARA, NIN, MCCC2, SIAH2, SLC3A2, MYOCD, TTC7A, NPFF, PLCL1, SLC7A7, ZFP36L2, BLK, ACD, SPTBN2, PIGR, GTF2IRD1, ENTPD1, STAC3, NR1H4, TUBA1A, TMEM38B, SOD2, GRAMD1A, KIAA0319, BCL2, ZNF622, CKAP5, MMP2, FIGNL1, HDAC4, NDFIP1, KLHL21, KIF11, RLBP1, RPS7, RNF2, MAP2K2, CFL2, RABEP2, CC2D1A, ATP8B1, SLC8A1, DLX3, PRKX, DGKZ, CD47, CCL20, RIOK1, NUP37, SLC4A8, CLN3, CHD7, PTK2, UBC, SLC6A4, CALCOCO1, SEC24C, ATPAF2, TP53, RNF40, PLCG2, VCP, SNX3, PRKCZ, NDE1, CHD2, SERPINE1, PTX3, BAG5, RGS12, SAA1, TRPV1, SOCS3, XBP1, IFT140, HERC1, MRAP, LNX1, SH3BP5, CALCA, CAV1, BRSK1, PRPF8, TPM1, RAN, PTBP2, PAG1, CXCL12, CPAP, USP7, RTN4, SHANK3, PSMC3, NR1H2, EIF2AK4, SEMA5A, PLXNA2, ABCB4, RIPK4, SLC25A4, MAPK1, PPP2R1B, CACNA2D3, TACC1, SOX10, PANK1, ATP10A, PTBP1, ZNF91, TPT1, ALB, TG, DACT1, NDUFAB1, PDCD10, COX6A1, TGFB1, BARD1, KISS1, AVPR1A, PPP1R9B, DTNBP1, SYP, SUCNR1, POR, STIL, OGT, ZAP70, CDKN1C, CD3E, BUB1B, SH3BP5L, CPNE6, ESPL1, SNIP1, TBL1X, BLM, PIGB, HORMAD1, ABHD12, PRELP, SRC, PREPL, RELA, ECHS1, PIGW, GBA1, SHC1, FADD, CCDC28B, GMFG, SATB2, MAP2K4, CD44, POLR3A, SLC35C1, NOTCH2, PPM1F, NPEPPS, SMN2, NSD1, RANBP2, NSMAF, UMPS, PDXP, NCOA3, TWIST1, FXR1, WNT2B, RAD51C, DMXL2, ACTN4, RFC2, MNS1, CD80, NCOR1, ATG3, NEK9, HSPD1, RPL7, ACE2, PNPT1, NEUROD2, VAMP8, RAC1, MAFB, SIN3A, G6PC2, KALRN, FBLN5, MATR3, IRF2BP2, TTC19, CTSK, PTEN, KIF23, TIAM1, RPS3, NKAP, HIP1R, DMAP1, GNPAT, CDH23, GOSR2, MTMR2, RPL35A, MRPS22, SNRPB, MAP3K7, GAD1, IL33, GEMIN7, ENG, SCN5A, PSMB9, ECE1, RPS20, ZNHIT3, BBS1, SPIRE1, PRNP, SMARCE1, NEK1, AFF4, HAVCR2, WDR4, TGFBI, PSAT1, TGFBR2, SRF, MIF4GD, ACP5, NTN1, SIRPG, RIC8A, PROK2, SORT1, DCC, BRF2, PGK1, STX7, MFHAS1, AMIGO1, SMAD3, PHOX2B, SEMA3E, COG1, PCDH19, RBM17, APOLD1, CAMK2N1, PRKAR1A, UBA52, XRCC2, TFR2, SLC9A3, CST7, CCL3, RPS27, ARHGEF5, SART3, CNOT1, CD74, TXK, DPEP3, PSMD5, POMT1, OTUD6B, AVEN, CALM3, HS6ST1, BID, ABCE1, ACTG1, PRKCA, INPP5E, VASP

Column: 12920_2022_1306_MOESM3_ESM.xlsx-GO_gene_sets_used_in_the_GSEA-Unnamed_278
Caption: Additional file 3. GO and KEGG gene sets used in the GSEA
Genes (343): WNT9A, CYP26C1, CPNE1, ALKBH1, CD55, ELN, RPL14, PRKACB, OR2T35, NBN, SPINT1, MAPT, CAV1, AP3B2, UPP1, VCL, TIMM22, CEP170, SHH, CARD11, CDH1, TRIM14, PRMT8, PIK3CD, FOXJ1, AP3B1, PDE6G, BRCA1, EEF1A2, TGIF1, BGLAP, ST3GAL5, CAPN13, XRCC3, TAF15, PPP1CB, HECW2, POLG, PORCN, HOMER3, PLAA, TIMP2, SEMA3E, PTEN, TOE1, PRG2, CD3G, SIN3A, TSPO, SYT7, GBF1, COLQ, CD81, FAM20B, PIGN, DNAJC19, SLC23A2, PSMB8, FOXRED1, SLC45A1, RAD51C, ACTN4, NUP107, MYCBPAP, FKBP10, AKAP12, RGPD2, SMURF2, CDK5RAP2, STK40, ZFP36L1, CDK5RAP3, KIF1B, BCL6, ZFP36L2, PLCG1, TNF, CAPN2, PAPSS2, TBC1D24, TFB2M, ZNF99, UBE2A, SEMA4A, ALPL, NLGN4X, ERCC3, FLI1, MYOT, IFT52, PEX11A, SMAD4, TUBB, TRPV6, FBXW7, SLC25A4, PDGFRB, MTX2, BCLAF1, CD36, SAMHD1, STXBP2, GPAM, PYGL, RIOK3, HES6, RHEB, CDC6, LPIN2, TARBP2, CCND1, SLC13A5, TCOF1, PICK1, ADIPOQ, SELE, PLK4, TSC1, MTHFR, FLNB, SLC7A6, NUP54, PLXNB1, BANF1, TBXA2R, RBX1, PCGF1, APBA3, NTNG2, CD86, OR2B3, TMF1, TRIM51, PROP1, WDR24, BNIP3L, PTCD2, SPHK2, WFDC8, TGFBR3, BMPR2, PRKCH, TYROBP, CACNG8, ABCB7, SYK, CALCB, TRAF6, MYO9A, CDKN1C, TEC, DNAL1, BLM, KCNK5, RNF14, PEX19, PLAU, CNOT6, NECAP1, SGCB, SLC12A2, FIGNL1, OPA1, RBBP6, ZAP70, NFIX, DYNC2H1, TBCD, CBX8, PARD3, TP53INP2, CAMK2N1, ABCD3, RNH1, FANCL, CEACAM1, ATP10A, LATS1, AUTS2, TRAF2, TBX20, DPF2, HS3ST3B1, ETV6, PALLD, JUP, RFT1, NCK2, NDUFB1, RAB3A, PSMB10, MED12, BAZ1B, ZSWIM6, RB1CC1, KIF13A, PHEX, GPSM3, PFKP, MERTK, CORO1B, POR, RABGAP1L, RET, TPM3, RRM1, YWHAG, ZDHHC6, ZC3H12A, PPM1F, HDAC4, RANGAP1, SCN7A, CYBA, ELOVL6, BLTP1, DACT1, ATM, RNF40, PSTPIP2, SLC11A1, SLC30A10, MAPK8, PLEK, RABEP2, TMEM100, G6PC3, RPL7A, SIX3, PNPLA2, ABCA1, IKBKE, MRPS22, PPAT, ATP6V1E2, SUCLA2, RPL27, NUP37, CTNNBIP1, CYCS, ASPM, RGS16, EEF1E1, MIDN, RBM3, LIPT1, CDT1, RPS17, RPS3, PSMC1, TNS4, MYO5C, ACSL4, NRIP1, MAPK3, BLMH, EIF2B5, ZCRB1, RPS7, ALDH5A1, CSPP1, MVK, SEC24C, PLEKHA4, CCL5, TPI1, MAFB, UBB, TNPO3, MAPK1, XRCC4, ACVR1, MRPL23, CDH23, ABCD4, NEUROD2, CHMP2B, FANCF, PRKCD, FADD, SDHA, CARD9, RBM8A, PEX13, RCC2, ZMPSTE24, DUSP21, MYO1G, POMC, VDAC1, TIPE2, RFC3, SIX4, DOCK8, STK3, SMO, STK11, GPR55, GOSR2, PSENEN, PITPNM2, TFG, TRIP4, EPS8L3, BECN1, RPA1, STX11, PIK3C2A, RUNX1, WWOX, MMP2, ZNF655, PGAP1, GOLPH3L, FBLN1, CXCL16, KRAS, PRDM9, PIGL, GPR68, DOCK7, PFKFB2, NCOR1, NMI, ALG1, LMO4, SPINT2, BSG, COL8A2, ADIPOR2, CYB5A, USH2A, IFT74, USP46, TGFB1, WFS1, MEFV, PSMD4, CCL21, PSMC4, ZYX, PRKAR1A, BRD2

Column: 12920_2022_1306_MOESM3_ESM.xlsx-GO_gene_sets_used_in_the_GSEA-Unnamed_279
Caption: Additional file 3. GO and KEGG gene sets used in the GSEA
Genes (337): FOXRED1, UBC, ADIPOQ, UNC5C, NUP214, ETFA, KIF14, NHS, PARG, STAT3, TSC2, ARID1A, BRAF, RPA2, COL11A1, MAB21L2, RUNX1, SNX14, CEACAM1, IL33R, CLDN19, STX7, PRNP, BOK, SLC25A12, CALR, HESX1, MMP2, CDH2, DCHS1, SLC6A8, GSS, GDAP2, DGUOK, TNFAIP1, CD40, TREM2, PABPN1, WDR13, CASP1, IFNGR1, QRSL1, TMEM127, LGMN, STIM2, ZBTB16, NAGA, NDUFV2, FANCD2, RIC8A, RPS26, PLP1, OR4C45, BDKRB1, ATXN1, PIGG, SEMA5A, RET, UBE2B, TBX22, RIN3, PRF1, CXCL6, MBTPS2, SLC18A2, GFPT2, SGPL1, MRPS7, SDCBP, MATR3, TBCE, PLSCR1, SNRPN, PSMC6, RAD51, SHC1, LFNG, PLA2G7, PTEN, RNF4, LRSAM1, CHRM3, DSC3, STK3, KBTBD8, SDHC, SASH1, KEAP1, MAP2K1, TBX20, SQSTM1, OR10C1, NPHS2, CHST11, SNAP25, SDHB, PSMD5, SLC23A1, RAB1A, GM2A, STK4, CBL, RAF1, PRKCQ, MAF, OPA1, SHOC2, CD74, BST1, USF1, FBXL4, KIAA0319, SLC30A10, PSMD6, SLC35A2, UCN, CTDP1, METTL5, CD28, TSEN2, SOX13, MRAS, THAP1, TAL1, GDNF, MAPK11, SLC4A4, PFKFB3, SFTPD, EPS15L1, PNPLA1, NUP133, DNAJC19, PAK6, SERPINH1, TRIM52, YWHAE, RAP1A, RAB11A, SYK, PPM1F, CLCF1, RPL8, BBS2, ATP6V1A, SPAG16, TRIM41, AGPAT3, SKAP1, CD81, SHOX2, CDC73, USP42, PPP1CB, DHDDS, MYO9A, CDC42, XRCC5, GATA2, JMJD1C, RORA, CD247, POLR3H, EXOC4, ALMS1, NEK4, GNAS, TK2, SLC13A2, PROK2, GNG12, ZP3, ADAMTS13, RABEP2, SLC17A5, PHIP, PEX1, PIGS, PTPN1, UTP14C, TSSK6, ATP2B3, NIPBL, TPM4, FSCN1, CALM2, POLD1, PSTPIP1, ERCC3, GRN, RPS27A, ZNF143, ECEL1, BLM, RPGRIP1, CLSTN3, SLC12A4, OR51E2, MESP2, HSD17B8, RBMS1, NCOR2, RBM15, SGCG, MBD5, ELOVL6, MAML1, HOMER2, SPP1, ENC1, MASP1, TSEN34, SCN9A, SMO, SESTD1, ARSB, SBF2, MED12, ALX3, LYAR, MAP3K7, TGFBR2, FANCB, RNPC3, PSMC1, PPP2R5D, MCOLN3, C3AR1, CFI, ACTB, PIGO, KLHL21, KLHL9, PDXP, SATB2, RIMS2, RAB3B, DDHD2, PRDX2, PTAFR, SEMA6A, KIF23, HERC1, ZC3H12A, PRKAG3, BNC1, PSMC2, PRPF18, CAMK4, C12orf43, CPNE5, VIM, SMOC1, NRL, HDAC4, KCNK9, CDK5RAP3, ATP7A, TASP1, MPL, TMEM108, SART1, CDC23, FANCF, SOCS3, BANF1, SGTA, SOCS5, MRPL12, MED25, PSMD7, NSFL1C, PPP1R15B, TNF, SEMG1, KIAA0753, TRPC6, STK36, CD59, FLI1, TNRC6C, TYRO3, AIP, CHUK, ST3GAL5, PTPRO, RAC2, PGAM1, PFDN1, FBXW7, RPL13, CACNA1H, SLTM, PLEKHA1, BOLA3, NDUFB2, SFRP1, FCHSD2, TMEM79, MIB1, ITGA3, CAV1, RTN4IP1, TIAM1, SOD1, CCL3, CARD9, RFC4, TNFAIP3, IL18RAP, VWA1, PIK3CA, SEMA6D, PSMC5, VEGFA, SEC23B, LMX1B, PRKAR1B, CEP290, VIP, PLAG1, CA2, TST, XRCC4, SKI, C1QBP, ERCC5, CLEC7A, TGFB3, SORT1, MAPK8, IFT52, TGM2, PIK3CG, CHRNA9, FIP1L1, CACNG6

Column: 12920_2022_1306_MOESM3_ESM.xlsx-GO_gene_sets_used_in_the_GSEA-Unnamed_280
Caption: Additional file 3. GO and KEGG gene sets used in the GSEA
Genes (333): RAP2B, SERPINB7, PSMD7, OBSCN, NDUFS7, MEN1, HMGA2, SPOCD1, SYK, SHH, RUNX3, SLK, KRAS, CD44, ZFP36, GEMIN6, UBE2D1, RPS7, PRKACB, CAMK2G, IL22RA1, PSAP, ADIPOR2, DHX30, DPF2, PANK3, SF3B1, ATP7A, HMGCL, DSC2, PTEN, AGL, CCL19, RLBP1, RALB, TRRAP, MYO9A, HBA2, SLC25A1, SYT12, POLE, SNX1, WNT11, PMCH, RNF5, FOSL1, EIF2B4, SON, MAP2K5, LMX1B, TXNDC2, ACTN1, GAS7, FKBP10, UNC119, BANF1, EXTL3, NUMB, CHRNA10, TRIM37, ADCK1, MAF, PLA2G6, ERCC3, CXCL11, TP53, SCN10A, TBX3, CHRNA3, PPP3CB, DOCK5, AMIGO1, SLC25A22, PSMC3, CACNA1A, SKI, MTDH, N4BP1, BMPR2, BDKRB2, NEU1, RBMS2, MTX2, PFDN2, SEMA6A, GTF2I, C3, RAB1A, PARD3, CXCL12, SFPQ, TLR4, KIF14, FBLN5, SHOC2, UBE2I, KCNJ1, MRPS12, ARPC5L, THOC5, PPP2CA, YY1, C1QBP, PSMD12, FZD5, TIMM8A, CALM3, SAA1, SLC25A13, FBXO31, TRPM2, RUNX1, ROM1, NLGN2, SCAMP1, SPHK1, PARN, NLGN3, FANCF, TBK1, BRAF, RFC5, RPS3, PLCG2, PRPF3, VIM, DNASE1, PEX5, CDKN2B, ORMDL3, DYNC2H1, AGTRAP, MAP1LC3A, PPP2R3C, CRB2, S100A5, CDC20, POLR1C, GPR55, SEMA7A, ACAT1, NDRG4, CCBE1, PTPN3, DIP2B, CDCA7, GATAD1, SCUBE2, PACS2, CCDC14, CDKN1C, THBS1, TFAP2A, ARID2, FCHSD2, CDC6, HIRA, SPP1, CHSY1, SNX4, GCLC, DMPK, ERCC8, LPGAT1, IDS, MAP2K2, HERPUD2, RPUSD4, SIAH1, CALM2, PKP1, CDC42, ZBTB16, SMN2, CA2, STARD13, SOCS5, BTG2, ACVR2A, OR2A2, LHX1, PIGQ, CREBBP, IL18R1, SDHD, ACTG2, CACNA2D2, CDH2, ARHGAP24, LGR6, FOXJ1, BRSK1, RPS28, PPARG, AURKA, TLR2, BAK1, CDC27, UBL5, TNIK, MAML1, STIL, AGA, ELOVL2, ECE2, REN, GABRB3, SLC16A6, CLSTN3, ABCG1, TWIST1, VKORC1, BST2, BAZ1B, RPS23, MRAP, ACOX1, ATG5, TNNI3, SRF, SOCS2, SHMT2, SDHC, PNKP, RNF20, LOXL3, RPA3, PGAM2, HIF1AN, NAPSA, FRG1, PCDH19, STK4, HS3ST4, MUC5B, PREX1, TEK, RFXANK, AGPAT4, USF2, OFD1, GBE1, RORA, SLC39A4, PIK3CB, RAB5A, NDP, SPG7, PSMC2, PSMD8, DPAGT1, ATP6V0D1, HAT1, SHC1, TMF1, ERBB3, KCNK3, ESR2, SAFB, CASP3, TMSB4Y, PLOD3, ISG15, MCTP2, TMEM126B, CHRNA9, RELN, NDUFB3, PEX6, ADM2, CD276, YES1, PINK1, DPM1, ARMC9, CCAR1, MAPK1, FUS, IQSEC1, ATXN2, FBN2, PRPH, DIABLO, WDR1, PSMD1, DAZAP2, CEP290, RPL9, PFKFB4, ACTN2, PPP1R15B, DALRD3, SLC12A6, NEFH, FAM20C, TUBB3, SMAP1, MAP3K7, KLRC4, ZDHHC7, SLC13A1, GPSM2, PMM1, DYNLT1, CDAN1, PRKCZ, TBCD, PRKAR2A, PRPS1, SLC45A1, ATG3, ZNRF1, MATR3, FANCE, PURA, SIL1, PIGY, LCMT2, ADAM17, PLXND1, LIMS2, PGA3, JMJD1C, GCM2, TNNT3, IFIH1, BDNF, OGDH, BCL2L1, EOMES, OR5K4, TRIM46, CDC25A

Column: 12920_2022_1306_MOESM3_ESM.xlsx-GO_gene_sets_used_in_the_GSEA-Unnamed_281
Caption: Additional file 3. GO and KEGG gene sets used in the GSEA
Genes (325): OTX2, AHR, TNF, BBS7, CAD, RUNX3, RAPSN, RPS3, PLXND1, SHOX2, LMNB2, DYNC2LI1, RAB27A, ARL2BP, CDC25B, HMBS, TRIP6, ISL2, PLAU, NEK1, CEACAM1, PPP3CC, PSMD9, SCYL2, PRKCD, LSS, ODF2L, GNPAT, VCP, CD151, ADAM17, RP2, MYH3, ZBTB17, FZD7, BRIP1, PEX13, SCML1, TRIM8, SALL2, UMOD, NDUFS3, CTR9, ACTB, SLC14A1, CAMK1D, ATP6V1A, GALC, INTS1, SKAP1, CD59, HS6ST1, KCTD17, RIMS3, RIN2, ESR2, ARID2, GPHN, ZNF541, WDR1, XBP1, MMP2, SETBP1, GBF1, TCF7, BCL2, MMP25, MAPK3, TRAF3IP2, SPPL2A, ACTL6A, BCL2L2, ERBB3, PIGT, LILRA6, CD4, BGLAP, CASK, RTTN, CARD9, RAI1, HAVCR2, PIK3CD, PRMT8, DOCK8, TRPS1, CDC42, ALB, CDC34, ZFYVE26, TIMM22, YTHDC1, CTNNA2, NDEL1, PANX2, YEATS2, ULK1, STAG2, PVALB, NDUFS1, DPM3, PRKAR1A, PSD, PSMD8, ALDOB, MKKS, GGPS1, PCCB, ISLR2, PYCR1, RBM3, FOXJ2, PEX19, DUOX1, HS3ST3B1, PARK7, SLC44A4, PRKAR2B, PHF8, CACNA1B, STARD7, CHST3, INPP5E, TMEM67, RAB11A, ECEL1, SCNN1A, CRX, C9orf72, KHSRP, NKAP, BMP2, EFHC2, BLM, PMM2, ZNF142, PSMD2, THBS3, POLR1C, RAB4A, TLR4, RGS2, VGLL4, NCF1, TPR, TERT, YWHAB, TACSTD2, DOC2B, TMEM109, CHD7, ACTG1, SH3PXD2B, PSMC3, MTA2, PRKDC, SYT15, DNAH7, PAX8, MAP3K7, SHANK3, PSEN1, C1QBP, TOMM20, RPS6KA1, DDX46, RAN, ZC3H14, POLG, PTAFR, ZMIZ2, PMPCB, SVIL, PSMC4, GMCL1, TGFB1, PFDN4, SAMHD1, MBD5, ZMPSTE24, SGCB, LEP, UBE2B, NDFIP1, ESAM, C5AR1, HNMT, PLAG1, VAMP1, PRTN3, FLI1, TK2, UBE2D3, CCL2, ROCK1, EIF2B2, GATAD1, SH3PXD2A, BBS4, TSC1, GPC1, AGGF1, PTPN4, DACT1, PKMYT1, ITSN1, TOR1A, WDR45, PPP1R3B, CFLAR, RAP1A, VCAM1, ADAMTS4, CXCL5, RBBP8, SNX2, WARS2, CBX4, DIP2B, COX5A, NFKBIZ, HDAC4, MSH2, SKI, SYNJ1, CNOT3, ENC1, LMX1B, PSMD6, TSC2, PPP1R15B, ABHD12, ACVR1B, MTNR1B, ITK, ATP6AP2, IL12A, SCOC, RDH14, RIMS2, RPL10, KRT9, PTP4A2, RGN, TERF1, NEK11, AHNAK, S100A12, SLC16A5, SUMO1, DERL3, RGR, PGD, NF1, PTTG1IP, SLC3A1, TRIO, PRDM1, SNTA1, RAB3A, UCKL1, PPT1, CRB1, TNFSF15, PNOC, CDKN2A, PFKL, PSMC6, GOSR1, FOXE3, TPT1, CORO1B, SSPN, LGMN, PTN, SHMT2, NTNG1, NMNAT1, COL9A2, STAR, WNK1, USP7, NDUFB5, ARHGEF2, LMTK1, SRC, FAT4, AGTR2, CDC16, SEMA5B, CD74, MRPS14, PPCS, SEMA6D, GPSM3, PARS2, SLC2A4, CBFB, LDLRAP1, JMJD1C, SDHD, MRPL17, CUL7, SOCS6, MTMR2, VIP, SLC39A4, TRADD, NUMA1, CPNE6, SREBF1, B2M, METTL4, COX7B, WNT1, DDX6, TRH, RARRES2, CD84, DCLRE1B, TREM2, ARV1, SESN2, ABCG4, RAB13

Column: 12920_2022_1306_MOESM3_ESM.xlsx-GO_gene_sets_used_in_the_GSEA-Unnamed_282
Caption: Additional file 3. GO and KEGG gene sets used in the GSEA
Genes (328): IRS4, ECHDC3, SLC16A4, DMXL2, NAPB, SESTD1, GBA1, LAPTM5, CDC20, TERT, DNAJB6, SHH, B3GALNT2, PSMD10, SAMD9L, ALDH4A1, CTR9, SMAD4, ATXN2, SERPINH1, FKBP10, SOCS1, PLA2G6, PRKCH, ATXN1, SIAE, BCL3, TXN, SCN1B, RHEB, DHCR24, AHR, NUP37, MEIS2, MAGEE1, GRK1, P2RY12, RAP1B, TRPV4, DUSP6, PEX19, TSC1, SLC19A2, ROM1, DKC1, IDS, XRCC5, COL1A2, TRIM5, PSEN1, TUBB3, PTGER2, SUCLA2, RAB20, MAPRE2, ACTR5, MCPH1, RPS27A, PDXP, HPS6, CASP10, PRPH, DIXDC1, LATS1, FOXH1, POU3F2, SHC1, BCR, SRF, TRIP4, RASSF2, SORL1, TXK, PSMC5, CXCL11, MAP3K7, YWHAE, CALB1, ENC1, GAD1, TMPRSS4, NIPA1, CD22, CCDC68, ZNF335, RANGAP1, TRERF1, UBAP2, ARID2, NPR1, IL26, FOXP3, CUL4B, HCN3, DUSP21, RPGR, CEACAM1, WNT2, SLC6A1, CD3D, DRC9, MRPL14, SDHD, PRDX2, CEP76, NEUROD2, HBA2, CAPG, TAF6, BLK, KLF4, DYNC2LI1, SERPINA1, STAG2, SERPING1, RPL11, PSMD9, PLEKHN1, TSEN2, CAMK4, TSPY2, CHPT1, CPT2, PABPN1, SLC6A8, CDC5L, PCYT1B, NHERF4, FZD9, WARS2, TSG101, DZIP1L, G6PD, PNPO, SH3GL1, RAB5A, KLHL7, SMYD3, SMOC1, CAPN3, SUCLG1, ARHGEF7, TEK, TBX22, TBC1D10A, NECAP1, MAPK1, BDNF, PLOD3, TCF20, NUP85, CWF19L1, CRLF1, CACNA1D, CBFB, PIK3CG, HSP90B1, PDLIM1, CD81, RAB11A, NEU1, CDC42, ABCC11, TBX6, ALKBH8, ALDH1A2, TESK1, MAPK7, TMF1, POLE, TTK, XYLT2, SOD1, ZNF175, EIF2B5, TNFRSF1A, TFAP2A, ATP6V1F, MRPS25, USP14, IL2RB, LTBP4, CD6, SPOCK2, SRY, NDUFB6, SLC15A1, KIF9, SREBF2, IQGAP1, ADAMTS1, MYL7, FGF3, GPX4, RGS2, AURKA, DALRD3, AUTS2, MBD5, MID2, KRIT1, NGLY1, GPAM, SYTL3, SLC12A6, PSMD1, CDC25C, BTC, PAK3, RND2, NANS, BMP2, ABCC9, GPC4, SYNE1, REST, RIPK1, CALM3, ROCK1, PEX16, BMP5, SPPL2B, PDGFD, KIF14, DDX21, DYRK1A, RUVBL1, CALB2, XPO1, VAMP2, TBCD, UCHL1, PLAUR, THBS4, OFD1, ATN1, COQ2, RBX1, RAB18, CENPF, B3GALT6, PGK1, PTCH2, PSMD3, PIGX, UBE2E1, CTDP1, STIL, VRK2, VPS13C, SAA1, TRPC5, NRP1, ADNP, SETBP1, GTF2I, FANCL, SCNN1B, SPHK2, OXCT2, PRDM14, JAM2, PPP3R1, GOSR2, ZBTB16, TFEB, HMBS, DOCK8, DST, PTPN7, ASAH1, UPP1, VDR, SIGIRR, CHD7, BCL11B, BCL10, CACNA1I, MYSM1, RBM4, TBCE, PARP9, PRDM1, SEC24D, DOC2A, MRPS22, POM121, CTBP1, RAB3B, EVC2, RORA, RUNX3, TRH, BRIP1, GNS, SMN1, PSEN2, GNG2, PFKM, FBLN5, ARRB2, COG4, SOCS5, CCNA1, EIF2B4, ARL2BP, SHANK3, TRAK2, SLC25A19, RGS4, HERPUD1, PRPS1, TSC2, PFDN5, FGF20, WNK1, COX7B, DHX30, SFRP1, QDPR, RABEP2, PTN, KIDINS220, BAD, ADCK1, MTMR6, RAB27A, PRP4K

Column: 12920_2022_1306_MOESM3_ESM.xlsx-GO_gene_sets_used_in_the_GSEA-Unnamed_283
Caption: Additional file 3. GO and KEGG gene sets used in the GSEA
Genes (327): AJAP1, ALG14, NUDT18, PREPL, CCL2, CCNB1, CD74, TXNRD1, NUP85, SAXO6, RBM19, DOCK8, PRPF4, MAPKAPK5, YWHAG, CUL2, ZSWIM5, PSEN2, TGFBR2, NTNG2, POR, ANKRD11, RFX3, SAR1A, CFAP418, CDKL5, PTPRO, SMARCAD1, C3AR1, OCRL, SOD2, VAV1, LDLRAP1, DMXL2, CHRNA7, FOXH1, MARVELD3, IFT88, PRTFDC1, DGUOK, PLD1, ZNF224, PDPR, CDK5R1, DLX4, STT3B, NCOA1, PDGFB, CALM1, HBA2, APLN, RPLP1, PKD1, CLTCL1, TOR3A, ZIC2, BTG2, WNT6, CACNA1H, TFRC, DNAI2, TMPRSS3, NOLC1, C1QA, SHMT2, ISL1, PORCN, S100A8, SSH2, ZMYND15, RGS4, CAMK2N1, ATN1, PLXND1, PSMC4, TUBA1A, ZP3, GBA2, UTRN, CEP57, SLC6A4, DNM2, BOK, SLC15A2, SYNE1, IFT140, SUCLA2, DUSP16, SBF2, PTPN2, PSMD10, ARMC5, GOSR2, UGCG, TPM3, EPB41L4B, CRADD, BNIP3L, UCHL1, TUBB2A, MRPS35, NPY1R, TYROBP, RAP1A, SSBP1, DHDDS, MAPK3, PRKACA, ALDH5A1, HPS5, CASP8AP2, HYAL2, PGM1, ADAM19, DHX38, LETM1, SLC24A3, SON, ALAD, EP300, PDLIM1, PIAS1, SRR, SOX10, UBE2G1, AP3B1, CASK, ALDOB, COL9A2, THADA, IVD, CCL5, CDH1, NOS3, SMO, LAMB3, PMPCB, SH3GL2, TRIP12, NBN, OBSCN, RNASEH2A, ALS2, ZC3H12A, HADHA, CIDEC, CHST3, SELP, BMP7, CCDC47, SCNN1D, PTPRC, TMC8, CLCN4, STAT3, MRPS26, LIG4, GPC1, TRPM7, TBX3, FANCF, TOR1A, RREB1, PPP2R2B, MAP2K1, PRKCI, PCCA, PRDX2, PMP22, KSR1, PEX16, ALOXE3, SQSTM1, NUP107, MTRR, WNK1, ITPA, CARD11, PSMD4, MMP14, MBP, FXR1, NOL3, PRKCG, SAMSN1, CALB2, RAB27B, CAPZA1, TREM2, SMYD3, MAP2K2, CACNA1E, B2M, EIF2S2, TIMP1, RAB13, ARSB, NDRG4, MICAL1, RPL12, HLA-DQB1, ASAH1, FAM111A, TWIST1, SLC16A3, MRPS7, MMP2, PLA2G10, NHERF4, SEMA4A, SETBP1, SKIL, BNC1, TGFB1, PLAG1, TNF, RPL11, ATPAF2, PHEX, NDUFB7, PRDM15, SMOC1, PRDM14, TTR, TNFSF18, GRIPAP1, ROM1, PKN1, SV2B, TFAP2A, NXN, CAMKK1, FANCL, BDP1, HRH4, SLC25A15, INPP5E, PLSCR3, IL1RAPL1, TLK2, GKAP1, CRLF1, TIMM8A, CAMK1, SNAP23, MTMR4, CDC6, NDEL1, LPGAT1, DBF4B, EOMES, AFF4, HECW2, VGF, KLF4, CD81, XPR1, SNRPB, WARS2, TACC1, PHF6, SKI, CEACAM1, SPHK2, SYTL4, SSH1, YWHAB, UXT, SLIT2, KCNK9, PSMC6, NDUFS8, DYNLT1, RBKS, XBP1, XPO1, RRAS, EPS15L1, PURA, TSPAN6, JAG1, PFN1, RAB5B, NDUFA12, RGS2, PRKDC, NUCKS1, ZNF304, MAK, MRPS14, SDCCAG8, PRKCD, SLC25A1, WNK2, CBFB, TRAF6, BCR, RGN, KLRC4, CAMK2B, LPIN2, ATRX, PSMD11, NUP153, RPS6KA3, CAMK1G, NGLY1, PSMD2, CNTNAP2, MVP, SPP1, RELA, SIN3A, KCNK15, RSAD2, CDC27, LRRK1, PIGL, RAD51, NEK9, COL4A1, POU4F1, TRAIP, WNT10A, ERCC3, PFKP, WDR1
